Paper: PMC7919535
Source: Rummagene, which extracts columns of genes from supplementary tables. Genes are given as human symbols even where the study used another organism, and not in the table's order.

Column: peerj-09-10505-s001.xlsx-Analysis2_possible_targets-Target_ID
Caption: The UCRs of SARS-CoV-2 and the results of Analysis 1-3.Sheet 1: The UCRs of SARS-CoV-2 including their regions, sequences, corresponding proteins, and unpaired probabilities.Sheet 2: The computed free binding energy between human miRNAs and mRNAs.Sheet 3: Comparison of binding energy for binding human miRNAs to mRNAs or UCRs.Sheet 4: The computed free binding energy between bat miRNAs and human mRNAs.Sheet 5: The list of possible mRNA targets for candidate bat-specific miRNAs.Sheet 6: The computed free binding energy between miRNAs of all species and human mRNAs.Sheet 7: The list of possible mRNA targets for candidate miRNAs in other species  Click here for additional data file
Genes (108): ACVR1B, ADGRF5, AKT1S1, ARID1B, ARID3B, ASF1A, BCAT1, BCOR, BDNF, BMP1, CADM2, CARNS1, CBX6, CCND2, CCR2, CELF4, CHCHD2, CLDN20, CNBD2, CR2, DAPP1, DORIP1, ECHDC1, EDNRB, ELL2, EXTL3, FAM91A1, FAT4, FIGN, FLOT1, FRAT1, FRMPD4, FXR2, GANAB, GAS1, GNG13, GOLGA6L1, GOLM2, H2AB2, HEATR5A, HMGA2, HTR2C, HYCC2, IGDCC3, IGF2BP1, ITGA4, KLHL42, KMT2D, LGALSL, LIN28B, LMO3, LPGAT1, LRRTM3, MAP3K2, MAPK8, MCMDC2, MDGA2, MECP2, MIEF2, MYOG, NFIC, NR6A1, NUP37, ONECUT2, PDLIM5, PHB1, PLCD4, PLEK, PRTG, RAB11FIP2, RAB6A, RAB8B, RAP1A, RAP1B, RHOBTB1, RORA, RTL5, SASH1, SBF1, SEC24B, SEMA6D, SGIP1, SGMS1, SIX5, SLC16A9, SRSF6, SSPN, STAM, STARD13, STX5, TOB1, TOR1A, TRIM71, TRMT61B, TSG101, TTC33, TUBB4A, UBE2K, USB1, USP38, USP44, WASF1, XKR6, ZBTB20, ZBTB7A, ZC3H6, ZNF609, ZPLD1

Column: peerj-09-10505-s001.xlsx-Analysis3_possible_targets-Target_ID
Genes (163): ABCA12, ABCC4, ACBD3, ADAM23, ADCYAP1, ADGRG2, AGPAT4, ANK3, ANKRD12, ANKRD23, ANTXR1, ARID3B, ARID4A, ARID4B, ATF7IP, ATG14, BCORL1, BMP2, BMP3, C19orf84, CALHM5, CAPZA2, CASK, CCAR1, CD19, CDH8, CITED2, CNOT6L, CNTN1, COG6, COL12A1, COL23A1, CPE, CSNK1A1L, CTNNA3, DGKB, DGKH, DNAJA2, DOCK4, DORIP1, DTX3, ELAVL3, EPM2AIP1, ERI2, ETS1, ETV1, FCHSD1, FUT9, GABRA1, GABRA5, GLRA3, GOLPH3, GPBP1L1, GPC6, GPR82, HMGA2, IFT43, IGDCC3, IGF2, IGF2BP1, IL1R1, IQSEC2, ITGBL1, KDM2A, KDM2B, KPNB1, KRTAP2-2, LIN28B, LMLN, LRP12, LRP2, MAP1B, MAP4K3, MBD5, MEIS2, MFAP3L, MIER3, MIPOL1, MSN, MTA2, MYOCD, NAA11, NALF1, NBEAL1, NCK1, NEK1, NLK, NR6A1, NRXN1, NTRK3, NUTF2, ONECUT2, OSBP, OSBPL3, PDSS2, PIK3CG, PLPPR4, PNKD, POF1B, POU2F1, PPARGC1A, PPIP5K2, PPM1L, PRLR, PROX1, PRTG, PTBP3, RAB7A, RBM27, RNGTT, ROBO1, RORA, RYBP, SCAMP2, SCLT1, SDHD, SEMA4G, SEMA6A, SERTAD2, SH3RF1, SHC4, SIM1, SLC30A5, SLC41A1, SMYD1, SNAPC5, SOCS6, SORBS2, SP3, SPN, SSU72, STARD13, STOX1, SULF1, SYNM, SYT3, TAF1, TAF5, TANC2, TBC1D22B, TFAP2B, THSD7B, TLR5, TMX2, TNF, TNFRSF11B, TNRC6B, TRIM71, ULK2, VAMP2, VCPIP1, WAPL, YPEL5, YTHDF3, YWHAZ, YY1, ZBTB7C, ZC3H11D, ZFX, ZMYND11, ZNF652, ZNF704, ZNF716
